Paper: PMC6993228
Gene lists read by software from the paper's tables and supplementary files (Rummagene). Names were converted to human gene symbols, whatever the organism studied; row order is not kept.

Column: thnov10p1777.nxml--Players
Caption: Table **1**  Epigenetic players and their impact on melanomaSETDB1EZH2BRD2, BRD4HDAC6HDAC1KDM1A, KDM4CHDAC3HDAC8KDM5BKDM6BARID2, ARID1AARID1B, SMARCA4SMARCA4, SMARCA2SMARCA4BPTFATRXmacroH2AH3.3H2A.Z.2
Genes (11): ATRX, BPTF, EZH2, HDAC1, HDAC3, HDAC6, HDAC8, KDM5B, KDM6B, SETDB1, SMARCA4

Column: thnov10p1777.nxml--Unnamed_0
Genes (6): KDM1A, KDM5B, KDM6B, SIRT1, SIRT2, SIRT6
